Gene lists read by software from the paper's tables and supplementary files (Rummagene). Names were converted to human gene symbols, whatever the organism studied; row order is not kept.

Genes (33): AIP BRCA1 MSH2 FLCN FH BMPR1A BAP1 CDH1 MLH1 BRCA2 MRE11 DICER1 HOXB13 MEN1 MSH6 BRIP1 GALNT12 BARD1 CHEK2 CDKN1B MITF ALK MAX FANCC ATM MET APC NBN NF1 CDK4 CDKN2A BLM MUTYH
Column: mmc1.pdf-0-Gene

Genes (32): PHOX2B TSC2 SMAD4 PTCH1 RAD51C RET TSC1 RAD51D SDHA STK11 SDHAF2 PALB2 SDHD POT1 RB1 SDHB SDHC XRCC2 NF2 PRKAR1A RAD50 POLD1 PTEN PMS2 POLE TP53 TMEM127 SMARCB1 SMARCE1 VHL SUFU SMARCA4
Column: mmc1.pdf-0-Gene_1

Paper: PMC11613565
